Gene lists read by software from the paper's tables and supplementary files (Rummagene). Names were converted to human gene symbols, whatever the organism studied; row order is not kept.

Genes (22): AREG, BHLHE40, CD247, CEP170, CNN2, DPYSL3, EIF4E, GBP4, GEM, LRRC47, MGP, NFKB1, NRP1, PDE4A, PLEC, PLEKHM1, PLS3, PPP1R15B, RASAL3, SDHAF2, TARS2, TRAF3IP3
Column: 41586_2024_7993_MOESM3_ESM.xlsx-STable_8-Unnamed_1

Genes (1166): A1CF, A4GALT, ABCA1, ABCA4, ABCA9, ABCB4, ABCC9, ABHD12, ABO, ACER1, ACHE, ACOT4, ACOT6, ACTA1, ACTR2, ACTR3B, ADAM10, ADAM17, ADAM20, ADAMTS18, ADAMTS3, ADAR, ADCY3, ADGRF1, ADH1B, ADH5, ADH6, ADIRF, ADRA1B, ADRA1D, ADTRP, AFF3, AGMO, AHCY, AJAP1, AKAIN1, AKIRIN1, AKR1B10, ALDH2, ALDH5A1, ALG14, ALKAL1, ALKAL2, ALKBH5, ALKBH8, ALOX5AP, AMBN, AMIGO1, AMMECR1L, ANKK1, ANKRD17, ANKRD31, ANKRD7, ANKRD9, ANLN, ANTXR2, AOC1, AP1M2, APLNR, APOA2, APOA4, APOA5, APOB, APOC1, APOC3, APOE, ARAP2, ARHGAP12, ARHGAP21, ARHGEF12, ARHGEF25, ARHGEF28, ARHGEF37, ARID1B, ARMC9, ARNT2, ARPIN, ARSA, ARSJ, ARVCF, ASCL1, ASGR2, ATF7IP2, ATG10, ATOH1, ATOSA, ATP13A5, AXIN2, B3GLCT, B3GNT7, BAIAP2L1, BANF2, BANK1, BARHL1, BATF, BCAM, BCAR1, BCL6, BDNF, BLK, BMPR2, BNC2, BNIP1, BORCS6, BPGM, BPNT2, BRINP1, BRMS1L, BSND, BSX, BTN3A3, C11orf96, C12orf42, C12orf75, C19orf12, C1QTNF12, C1S, C20orf173, C2CD4A, C2CD4B, C4orf36, C4orf54, CACNA2D1, CAD, CADM1, CALCRL, CALN1, CAMSAP3, CAPZA2, CARTPT, CASQ2, CASR, CAV2, CBX8, CCDC179, CCDC6, CCDC60, CCDC68, CCDC71L, CCDC91, CCN3, CCR4, CCSER1, CD163, CD180, CD1E, CD2AP, CD34, CD36, CD3E, CD6, CDC123, CDC23, CDC5L, CDCA7, CDH17, CDH2, CDK2AP1, CDK8, CDKN2C, CDYL2, CELF4, CELSR2, CENPW, CEP135, CEP55, CEP85L, CER1, CERCAM, CERS4, CES1, CETP, CFAP20DC, CFAP97D1, CFL2, CHD7, CHRNA3, CHRNB4, CHST12, CIART, CILP2, CKB, CLCA1, CLCNKA, CLDN14, CLDN18, CLEC10A, CLEC11A, CLEC18C, CLTCL1, CLVS2, CLXN, CMYA5, CNOT1, CNPY3, CNR1, CNTN3, CNTNAP4, COL13A1, COL1A2, COL2A1, COLEC10, COLGALT1, COMMD1, COMMD7, COMP, COPS8, CORO2B, CPEB4, CPNE5, CPOX, CPS1, CPSF2, CPXM1, CR1L, CREB5, CRELD2, CRIPT, CRIPTO3, CRTAC1, CSF2, CSGALNACT1, CSNK1G1, CSNK2A1, CST3, CST8, CTNNA2, CTNND1, CUL4A, CUL9, CWC27, CWF19L2, CXCL5, CXCL6, CXCR4, CYB5B, CYP11B2, CYP1A1, CYP26A1, CYP26C1, CYP2A6, CYP2W1, CYP4A11, CYSLTR1, CYTIP, DAB2IP, DAZAP1, DBF4, DCHS2, DDI2, DDX10, DDX18, DEFB112, DEFB126, DEGS1, DEPDC1B, DES, DEUP1, DHX15, DKK2, DLC1, DMRTA2, DNAJC13, DNER, DOCK1, DOCK7, DOK2, DOK4, DPH5, DPP10, DPY19L3, DR1, DTWD1, DUSP2, DUSP6, DYNC2H1, DZIP1, ECEL1, ECHDC3, EDN2, EDN3, EEIG1, EFHD1, EGR2, ELAC2, ELAPOR1, ELFN1, ELFN2, ELN, EMP1, EMP2, ENOX1, ENPP1, ENTPD6, EOMES, EPGN, EPHA2, EPO, EPPK1, ERG, ERMN, ERN2, ESCO1, ETS1, EVI5L, EXOC6B, EXOG, F3, FAAP20, FADD, FADS2, FADS3, FAM110B, FAM167A, FAM169A, FAM240A, FAM24A, FAM3B, FAM50B, FAP, FASTKD2, FASTKD4, FAT1, FBN3, FBXL17, FBXO11, FCAMR, FCGR3B, FCHO2, FDX1, FERD3L, FES, FGA, FGB, FGF1, FGF21, FGF3, FGF6, FGF9, FGFR1, FGFR4, FGG, FGGY, FGR, FHIT, FHL2, FHL5, FIG4, FIGN, FLT4, FN1, FNDC1, FNDC10, FOXA3, FOXC1, FOXL1, FOXO3, FOXP1, FRK, FRMD5, FSCB, FTH1, FTMT, FUT2, FUT5, FUT8, FZD1, FZD2, GALNT1, GALNT16, GALNT9, GATA6, GATB, GATD1, GC, GCKR, GDF7, GDI1, GEM, GFI1, GHSR, GIMAP4, GIP, GIPR, GJA5, GJD4, GLI3, GLTPD2, GMNC, GNAQ, GNB4, GNG7, GNGT1, GNPNAT1, GOPC, GORAB, GOSR2, GPAM, GPC5, GPCPD1, GPHB5, GPIHBP1, GPR101, GPR12, GRB14, GRB7, GREM2, GRIA2, GRIK1, GRIK2, GRIN2B, GRK7, GRM4, GRM5, GRM8, GSC2, GSDMA, GSG1L, GSTA2, GTF2B, GVQW3, GYPE, H1-8, H2BC9, H3C13, H4C13, H4C15, H4C5, HAND1, HAUS6, HAVCR1, HCAR1, HCAR2, HCFC2, HCN1, HCN4, HDAC9, HDDC2, HEATR3, HEMGN, HERC4, HERPUD1, HEY2, HFM1, HGFAC, HHIPL1, HLA-DQA1, HLA-DRB5, HLX, HMGA2, HMGCL, HNF4G, HNRNPA3, HORMAD2, HOXA7, HS3ST2, HSD17B1, HSD17B11, HSPG2, HTR3B, HVCN1, ICAM1, IDUA, IFFO2, IFT22, IFTAP, IGF2R, IGFBP3, IGFBP5, IGFBPL1, IGFL1, IGIP, IGSF10, IL17D, IL36R, IL38, IL6, IL7R, ING1, ING2, INO80, INTS10, IP6K3, IQGAP1, IRAG1, IRF8, IRX1, IRX3, JAG1, JAKMIP2, JUP, KANK3, KANK4, KBTBD8, KCNA2, KCNA7, KCNJ2, KCNJ4, KCNK5, KCNMB4, KCNN2, KCNS3, KCNU1, KDM4C, KDM4E, KIF13B, KIF6, KIFAP3, KLF12, KLF14, KLF15, KLF8, KLF9, KLHL29, KLHL38, KLHL8, KLRG1, KMT5A, KPNA2, KPNB1, KRAS, KRT38, KRTAP11-1, KRTAP5-10, L3MBTL4, LAMC1, LARP4, LATS2, LAYN, LCN15, LCORL, LDAH, LDB2, LDB3, LEKR1, LEPR, LGR5, LILRA5, LIPG, LITAF, LNX1, LONRF1, LPA, LPCAT2, LPL, LRIT3, LRPPRC, LRRC31, LRRC9, LRRFIP2, LRRTM4, LSM3, LTBP2, LUZP2, MACC1, MACO1, MAFB, MAIP1, MAP1LC3B2, MAP1S, MAP2K3, MAP3K1, MAP3K14, MAP3K7, MAPK4, MARK3, MAU2, MBD2, MBD5, MBOAT1, MC4R, MCL1, MCM3, MET, MGAT5B, MLN, MLXIP, MLXIPL, MMP13, MMP15, MMP16, MMP3, MMS22L, MOGAT2, MOSPD3, MPHOSPH10, MPO, MPRIP, MRPL17, MRPL22, MRPL4, MRPS18A, MS4A13, MSANTD1, MSANTD4, MSL2, MSMO1, MT1F, MT1HL1, MTAP, MTARC1, MTCH2, MTDH, MTHFD1L, MVB12B, MVK, MXRA5, MYH7, MYLIP, MYO1B, MYO3B, MYOD1, MYT1L, N4BP2L2, NAE1, NANOS2, NAT2, NCKAP5, NCOA2, NCOR2, NCR2, NCS1, NDRG4, NECAB2, NECTIN2, NEFL, NEGR1, NEIL3, NEK2, NF1, NFAM1, NFATC1, NFIA, NFIB, NFU1, NHLRC2, NIPAL1, NKX1-1, NKX2-5, NLRC5, NMD3, NME9, NNT, NOD1, NOL6, NOLC1, NOP58, NOX3, NPC1L1, NPIPA1, NPIPB9, NPPA, NPPB, NPR3, NPY5R, NR1D2, NR2C2AP, NRIP1, NRP1, NSD3, NSUN3, NUDT12, NUDT14, NUFIP2, NUP42, NUS1, NVL, NYAP1, NYAP2, OAZ2, OBI1, OCRL, ODF1, OGDH, OLFM1, OLFM4, OLFML2B, OPCML, OPTC, OR10G3, OR1E2, OR4B1, OR4C3, OR4E1, OR5T3, OR8B4, OR8S1, OSM, OSTC, OSTM1, OTUD7B, OVOL1, OVOL2, PADI2, PAIP2B, PARD6G, PARP15, PARP8, PARVA, PAX7, PAX8, PBX3, PCBP3, PCDH18, PCDH8, PCM1, PCNX1, PCOLCE2, PCSK6, PDCD1LG2, PDE4B, PDGFD, PDHB, PDLIM5, PDP2, PDS5B, PDZD8, PDZRN4, PEMT, PERM1, PEX39, PF4, PFAS, PGF, PHF2, PHLPP1, PHOX2A, PICALM, PIGV, PIK3R1, PITPNM3, PITX2, PKD2L1, PKIB, PLAC8, PLAUR, PLEKHA3, PLEKHH2, PLEKHO1, PLEKHO2, PLG, PLGRKT, PLIN2, PLIN3, PLPP2, PLRG1, PLTP, PMFBP1, PMP22, PMPCA, PNLDC1, PNLIPRP1, PNLIPRP2, POC5, POLK, POLR2E, POLR2M, POMZP3, PON1, POP1, POP4, POP7, POPDC3, POU4F2, PPARGC1A, PPFIA2, PPM1G, PPM1N, PPP1CC, PPP1R1C, PPP1R21, PPP1R3B, PPP2R5E, PPP3R1, PPP6R3, PRAG1, PRDM15, PRDM6, PRDM8, PREP, PREX1, PRF1, PRKAG3, PRMT6, PRODH, PROK1, PRPF31, PSAP, PSCA, PSD3, PSMA5, PSMB7, PSMD3, PSMD6, PSMG2, PSRC1, PTCD2, PTCH1, PTEN, PTGER2, PTH2R, PTPRH, PTPRJ, PTPRR, PUM2, PURB, RAB19, RAB23, RAB29, RAB3IL1, RABGGTA, RAC1, RAD51C, RAMP2, RAPSN, RARRES2, RASL11A, RASSF10, RASSF6, RB1, RBBP6, RBBP8, RBFOX1, RBM24, RBM38, RBM46, RBMX, RBPMS2, RBX1, RCAN2, RCOR1, RCOR2, REELD1, REG3A, REPS1, RFX4, RGS17, RGS2, RGS21, RGS4, RGS9, RHAG, RHEB, RHPN1, RIMS1, RIT2, RMI1, RNF126, RNF8, ROR2, RORA, RPA1, RPL29, RPL34, RPS7, RRP1B, RRP7A, RSPO3, RSRC1, RTF1, RTL9, RUNX2, RXRG, RYK, S1PR5, SAMD4A, SARS1, SAYSD1, SC5D, SCAF4, SCAMP2, SCARB1, SCGB2A1, SCGN, SCMH1, SCML4, SCN5A, SDR16C5, SEC11A, SEC14L6, SEC62, SECISBP2L, SEMA3C, SEMA4D, SENP2, SERPINA10, SERPINA2, SERPINB9, SERPINE2, SERPINH1, SESN3, SETBP1, SF3A3, SFRP1, SFRP2, SFRP4, SFRP5, SH2B1, SH3PXD2A, SH3PXD2B, SHB, SIPA1L1, SKI, SLC10A2, SLC10A7, SLC12A1, SLC13A1, SLC14A1, SLC15A1, SLC15A5, SLC17A2, SLC17A5, SLC17A8, SLC19A2, SLC1A5, SLC22A1, SLC22A2, SLC22A23, SLC22A5, SLC24A3, SLC28A2, SLC2A11, SLC2A12, SLC2A13, SLC2A2, SLC35E4, SLC35F1, SLC36A2, SLC37A4, SLC38A2, SLC39A11, SLC46A1, SLC4A1AP, SLC4A7, SLC5A8, SLC71A2, SLC7A1, SLC7A10, SLC9A8, SLCO1B1, SLCO1C1, SMAD3, SMAD7, SMARCA4, SMCHD1, SMIM20, SMIM29, SMIM30, SMIM38, SMOC1, SMURF2, SNAP47, SNRNP48, SNTB1, SNX13, SNX20, SNX29, SORBS2, SP3, SP7, SPATA16, SPATA24, SPC24, SPI1, SPINDOC, SPINK2, SPINK7, SPMIP7, SPOP, SPOPL, SPSB1, SPTSSB, SPTY2D1, SRARP, SRRM1, SSPN, ST18, ST3GAL5, ST8SIA1, STAC2, STARD13, STN1, STX1B, SUB1, SUFU, SULF2, SULT1C4, SUMO1, SWAP70, SYBU, SYCE1L, SYK, SYN2, SYNDIG1, SYNE3, SYT1, SYT10, SYT4, SYT7, SYT9, TAB2, TACC2, TAF4, TAF8, TAOK1, TAS2R16, TBC1D1, TBKBP1, TBX20, TBX21, TBX3, TBX4, TBXAS1, TCF7L1, TDRD15, TDRP, TEAD4, TEC, TEKT1, TEKT5, TEKTL1, TERF2IP, TEX2, TEX48, TFAP2B, TFAP4, TGDS, TGFBR3, TGIF1, TGM2, THBD, TIFAB, TIMD4, TLE3, TLK2, TLR3, TMED4, TMEM123, TMEM151A, TMEM160, TMEM170B, TMEM229A, TMEM243, TMEM270, TMEM59L, TMEM74, TMPRSS11E, TMPRSS5, TNFAIP3, TNFSF10, TNKS, TNKS2, TNR, TOMM40, TOR4A, TOX, TP53I11, TPM1, TRAF1, TRAFD1, TRDMT1, TRHDE, TRIB1, TRIB2, TRIM33, TRIM49, TRIM56, TRIM6-TRIM34, TRPC4AP, TRPS1, TSC22D4, TSHR, TSKU, TTBK1, TTC39A, TTC6, TTC8, TUBA3C, TUBG1, TULP1, TXLNB, TYK2, TYRO3, UACA, UAP1, UBE2G1, UBE2L5, UBE3B, UBXN2B, UGCG, UGT2B11, UGT2B15, UGT2B17, UGT2B28, UHRF1, UMPS, UNC13A, UNC13C, UNC13D, UNC5D, UQCC1, UQCC3, UQCR10, USP1, USP38, USP48, UTP15, UVRAG, VAMP8, VAT1L, VEGFA, VLDLR, VNN1, VPS37C, VPS41, VPS8, VRK1, VTCN1, VWDE, WASF2, WDR11, WDR89, WIPF1, WIPI1, WIZ, WNT8A, XCL1, XPNPEP3, YBX3, YTHDC2, ZBTB20, ZBTB38, ZBTB42, ZBTB7A, ZBTB7C, ZC3HC1, ZCCHC14, ZDHHC5, ZFP36L1, ZFP42, ZHX3, ZMIZ1, ZMIZ2, ZMYM5, ZMYND15, ZNF101, ZNF112, ZNF14, ZNF169, ZNF229, ZNF284, ZNF287, ZNF318, ZNF329, ZNF366, ZNF367, ZNF385B, ZNF438, ZNF469, ZNF490, ZNF638, ZNF652, ZNF691, ZNF716, ZNF746, ZPR1
Column: 41586_2024_7993_MOESM3_ESM.xlsx-Stable_26-Unnamed_15

Genes (1198): AAGAB, AAK1, ABCA6, ABCA8, ABCB1, ABCC10, ABHD15, ABRACL, ACAA2, ACAD11, ACCSL, ACER3, ACOT6, ACSL3, ACTRT2, ACVR1C, ADAM22, ADAMTS14, ADAMTS7, ADGRA3, ADGRD2, ADH1A, ADH4, ADH7, ADRB1, AFF1, AGA, AGAP1, AGBL2, AHDC1, AKAP12, AKR1B15, AKR1E2, ALB, ALCAM, ALDH18A1, ALDH1A2, ALKAL1, ALKBH8, ALS2CL, ANAPC13, ANGPTL4, ANK2, ANKDD1A, ANKDD1B, ANKRD10, ANKRD26, ANKRD30BL, ANKRD50, ANO3, ANP32B, ANTXR2, ANXA13, AOAH, AP5B1, APCS, APLN, APOA1, APOA4, APOA5, APOB, APOC1, APOC3, APOC4, APOD, APOE, APOH, AQP8, ARAP2, ARC, AREL1, ARFGAP3, ARFGEF2, ARHGAP12, ARHGAP20, ARHGAP29, ARHGEF28, ARHGEF4, ARID1A, ARL14, ARRDC5, ASAH1, ASAP2, ASCC2, ASCL2, ASGR1, ASGR2, ASIP, ATAD2B, ATG4C, ATG4D, ATP13A4, ATP1B1, ATP2A1, ATP2B1, ATP2B4, ATP5MJ, ATPSCKMT, ATXN2L, AUH, AURKB, AVPR1A, AZGP1, B3GNT2, B3GNT7, BAG3, BCAS1, BCL3, BEST1, BLK, BLM, BMAL1, BMP2K, BMP6, BMPR1A, BOD1L2, BRAP, BRDT, BRF1, BTBD16, BTN2A1, BTN3A2, BUD13, C10orf88, C12orf42, C16orf82, C1R, C1orf116, C1orf185, C1orf198, C20orf141, C2CD2, C2CD5, C3orf70, C5, C5orf47, C6orf132, CA10, CAAP1, CABLES1, CACNA2D1, CADM2, CALCRL, CAMSAP2, CAND2, CAP2, CAPRIN1, CAPSL, CAPZA2, CASP14, CASTOR1, CAV1, CBLN2, CBLN4, CBX4, CCDC102A, CCDC59, CCDC85A, CCL16, CCN2, CCN3, CCNE1, CCNG1, CD109, CD248, CD274, CD2BP2, CD320, CD3D, CD46, CD5, CD93, CDC25A, CDC37, CDC7, CDH11, CDH13, CDH16, CDH17, CDH4, CDH6, CDK1, CEBPA, CELA3B, CELF1, CELSR2, CEND1, CENPW, CEP112, CEP120, CEP135, CEP85L, CERS4, CES5A, CETP, CFAP263, CFL1, CGNL1, CHLSN, CHP2, CHRDL1, CHRNB4, CHST3, CITED2, CKB, CLCA4, CLCNKB, CLDN1, CLDN17, CLEC3A, CLIC4, CLPB, CLPP, CLPTM1, CLSTN2, CMAS, CMTR1, CNIH4, CNN2, CNOT12, CNRIP1, CNTN6, COASY, COBLL1, COL13A1, COL26A1, COL3A1, COL4A1, COL6A1, COL6A3, COLEC11, COQ2, CORO1C, COX16, CPE, CPNE2, CPO, CPPED1, CRACD, CREB3L3, CREBRF, CRIPTO3, CRISP2, CRPPA, CRTC3, CRYAB, CRYGN, CSF3, CSNK1A1, CSNK1G3, CST4, CST7, CST8, CTIF, CTNNA2, CTSB, CWC22, CWF19L2, CXCR4, CXCR5, CYB5R3, CYP1A2, CYP26A1, CYP2A6, CYP2A7, CYP2C9, CYP39A1, CYP3A43, CYP46A1, CYP7A1, CYSLTR2, CYSTM1, CYTL1, DAAM2, DAGLA, DAGLB, DAPP1, DCHS2, DCUN1D5, DDR2, DDX18, DDX31, DDX56, DEFB127, DENND4C, DENR, DEPDC1B, DGAT2, DGKH, DHODH, DHRS1, DHRS9, DHX15, DIP2B, DIRAS1, DLC1, DNAJC18, DNAJC27, DNAJC5B, DNMT3B, DNPH1, DOCK5, DOCK7, DOCK9, DOK7, DPT, DPYSL5, DRD2, DSP, DUSP12, DUSP22, DUSP4, DUSP7, DYM, DYNC1I2, DYNC2LI1, DYSF, DZIP1L, E2F7, EBF1, ECHDC3, EDEM2, EDNRA, EEF1AKMT1, EEPD1, EFCAB3, EFEMP1, EFNA1, EHBP1, EIF2B2, EIF3H, EIF4E, EIF4E3, ELK4, ELMOD1, ELN, ELOVL3, EMB, EMILIN2, EMSY, ENAM, ENPEP, ENPP2, ENSA, EPB41L4A, EPO, EPS15, ERAP2, ERCC4, EREG, ERGIC3, ERH, ERICH1, ETNPPL, ETV1, EVI5, EXT1, F5, FABP7, FADS3, FAF1, FAM114A2, FAM117B, FAM149A, FAM185A, FAM204A, FAM50A, FAM76B, FARP1, FAT3, FBLIM1, FBRSL1, FBXL20, FCGR2B, FCGR3A, FCHO1, FCRLA, FERMT2, FERRY3, FFAR4, FGA, FGB, FGF5, FGFBP3, FGG, FHL3, FIGN, FKBP5, FLI1, FLNB, FLOT2, FLT4, FLVCR2, FNDC1, FNDC3A, FOXB2, FOXD1, FOXK1, FOXO6, FOXP1, FREM1, FREM2, FSHR, FSTL3, FUCA1, FURIN, FZD7, FZD8, FZD9, GADD45G, GAL, GAL3ST1, GAP43, GATA4, GATAD2A, GBA3, GCH1, GCNT3, GCNT4, GEM, GFM1, GFOD1, GFRA3, GGCT, GIGYF2, GIMAP6, GINS1, GIPR, GJA1, GJA8, GLB1, GLCE, GLS, GLTP, GLUL, GMDS, GNAO1, GNG11, GOLM2, GP2, GPAM, GPNMB, GPR160, GPR180, GPR37, GPR6, GPR61, GPRC5C, GPX4, GPX6, GRIFIN, GRIK4, GRK3, GSDMC, GTF2A1, GUCA2B, GUCY1A1, GUK1, GYPB, H1-7, H2AC1, H2BC21, H2BC8, H3C12, H3C8, H4C14, HABP4, HAVCR1, HAVCR2, HCAR3, HECTD4, HEMK2, HERPUD2, HES3, HES4, HHAT, HINT1, HIRA, HIVEP2, HIVEP3, HLA-DQA1, HLA-DRB5, HMCN1, HMCN2, HMGA1, HMGB1, HMGCR, HMGN1, HOXA13, HOXA9, HS3ST2, HSD17B12, HSPB7, HTATIP2, HTR1A, HTR3A, HYOU1, ICAM1, ICAM4, IFIH1, IFNL3, IGF2BP1, IGF2BP2, IGLL1, IKZF1, IKZF3, IL33R, ILRUN, INCENP, INPP5E, INPP5F, INSIG2, INTS10, INTU, IPMK, IQCF1, IQCJ-SCHIP1, IRF2BP1, IRF2BP2, IRGC, IRX2, ITCH, ITGA1, ITGA6, ITGB5, ITPKA, ITPR2, JCAD, JPH1, JPH3, KANK2, KAT5, KAT6B, KBTBD3, KBTBD8, KCNA3, KCNB2, KCNC1, KCND2, KCNE2, KCNH2, KCNJ12, KCNJ3, KCNK17, KCNK3, KCNK5, KCNN3, KCNV2, KCTD6, KDELR3, KDM4B, KDM4F, KHDRBS3, KIAA0319, KIAA0753, KIAA1755, KIF4B, KIF5B, KIT, KITLG, KLF6, KLHDC10, KLHL29, KLHL31, KLHL38, KRTCAP2, KYAT3, L3MBTL3, LACTB, LAMC1, LAMC2, LANCL2, LDAH, LDLR, LDLRAD1, LDLRAD2, LDLRAP1, LEMD2, LETM2, LILRA4, LILRA5, LIMK1, LINGO2, LINGO4, LIPF, LIPG, LIPM, LITAF, LLGL1, LMX1B, LPA, LPAR3, LPGAT1, LPL, LRAT, LRIG3, LRRC30, LRRC43, LRRC55, LSM14B, LSM4, LY6K, MAD1L1, MAD2L1, MAF, MAFB, MAGI3, MAL2, MAMSTR, MAN2A2, MAP1B, MAP1S, MAP2K2, MAP3K7, MAP6, MAPK4, MARK3, MARVELD3, MAS1, MBNL1, MC4R, MCTP2, MED19, MED6, MEGF10, MEMO1, MEOX2, MERTK, METTL4, MFHAS1, MFNG, MGA, MGAT5, MGMT, MGST1, MIB2, MIER2, MKRN1, MLF1, MMAB, MMP12, MMP13, MMP7, MMP9, MN1, MORN1, MPDZ, MPI, MPP3, MPPED2, MRAS, MRC2, MRO, MRPL14, MRPL33, MRPS21, MST1R, MT1E, MT1G, MTAP, MTDH, MTERF1, MTNR1B, MUC3A, MVB12B, MX2, MYBPHL, MYEOV, MYLIP, MYMK, MYO1G, MYOT, MYPN, MYRIP, NAA40, NAB1, NACA2, NAIF1, NALF2, NANOS1, NANS, NAT2, NAV2, NCAN, NCK2, NCKAP1, NCOA7, NDUFA11, NDUFS5, NEBL, NECTIN2, NEK10, NEURL1B, NEUROG1, NFAT5, NFATC2, NFE2L2, NFE2L3, NFYB, NGDN, NHLH2, NIPAL2, NLGN1, NLRC5, NME5, NOD2, NOL10, NOP58, NOS1AP, NOTCH3, NOVA2, NPEPPS, NPIPA5, NPPB, NPS, NR1H4, NRARP, NRBF2, NRBP1, NSD1, NT5DC1, NTM, NTMT1, NTNG1, NUCKS1, NUDCD1, NUP133, NUTM2F, NVL, NYAP1, ODF2, OGDH, OLFML1, ONECUT1, OR10P1, OR10T2, OR10V1, OR13A1, OR13D1, OR4B1, OR4C5, OR52B6, OR52H1, OR56B4, OR5BS1, OR5T1, OR5T2, OR8B8, OSBP2, OSTC, OSTN, P3H4, PAIP2B, PAQR8, PAQR9, PARD3B, PARN, PARP1, PARP12, PARP8, PAWR, PBX4, PCCB, PCDH1, PCDH18, PCDHA1, PCIF1, PCLAF, PCNX4, PCSK1, PCSK9, PDCD5, PDE1A, PDE3A, PDE9A, PDGFC, PDP2, PDPR, PDS5B, PDXDC1, PDXK, PECAM1, PF4V1, PGA3, PHB1, PHLDA1, PIF1, PIM3, PJA2, PKHD1, PLCB3, PLEC, PLEKHF1, PLEKHM2, PLG, PLIN2, PLK2, PLPP3, PLRG1, PLXNA4, PLXND1, PMP22, PNLIPRP2, POC1B, POFUT3, POLI, POLR1A, POLR1F, PON3, POU2AF2, POU2F1, POU6F2, PPARG, PPBP, PPFIA1, PPIA, PPIF, PPIL1, PPM1A, PPM1E, PPP1CB, PPP1CC, PPP1R3A, PPP2R2A, PPP2R5E, PPP3CA, PRAG1, PRDM1, PRDM6, PRDM9, PREP, PRIM2, PRKAG2, PRKAR1A, PRKCA, PRMT6, PROC, PROSER2, PRPS1L1, PRR16, PRR20G, PRR36, PRRX1, PRSS38, PRSS56, PRTFDC1, PSD3, PSMB6, PSMD3, PSRC1, PTCRA, PTHLH, PTK2, PTPRC, PTPRG, PTPRJ, PTPRN2, PWWP3A, PYGB, PYHIN1, PZP, R3HCC1L, RAB11FIP4, RAB3IL1, RAD23B, RAMP3, RAP2B, RARB, RASAL3, RASSF9, RB1CC1, RBBP6, RBL2, RBM17, RBM47, RBPMS2, RBX1, REC114, REST, RFC3, RGS1, RGS12, RGS5, RGS6, RHCG, RIC1, RIC8B, RILPL2, RIN2, RNF146, RNF168, RNGTT, RP1, RPRML, RPS15, RPS6KA1, RPS6KA2, RREB1, RRM2B, RSL24D1, RSPO3, RTN4RL1, RUFY1, RUNX1, RWDD4, RXFP2, RYBP, RYR2, SACK1B, SAMSN1, SAP130, SARS1, SBK1, SCARB1, SCD, SCGB1D2, SCN10A, SCN5A, SCYL1, SEC16B, SEC23A, SEC61G, SEC63, SEMA3C, SENP1, SEPTIN5, SERHL2, SERP2, SERPINA6, SERPINB6, SERPINE1, SETD6, SETD9, SFRP1, SGCG, SGCZ, SGIP1, SH2D4A, SHANK3, SHLD1, SIGLEC15, SIK2, SIM1, SINHCAF, SIPA1L1, SKI, SLAIN2, SLC10A7, SLC12A3, SLC13A1, SLC14A2, SLC17A2, SLC18A1, SLC1A1, SLC22A1, SLC22A15, SLC22A2, SLC22A3, SLC22A7, SLC25A33, SLC25A35, SLC25A37, SLC28A3, SLC2A11, SLC30A3, SLC35B1, SLC35G2, SLC36A1, SLC38A7, SLC38A8, SLC39A8, SLC41A1, SLC44A2, SLC6A15, SLC6A2, SLC8A3, SLCO1A2, SLCO1B1, SLCO1B3, SLCO4A1, SLIT2, SLK, SMAD2, SMARCA2, SMCO4, SMIM13, SMLR1, SNAI2, SNCAIP, SNN, SNRPD1, SNRPD2, SNX13, SOD3, SORCS2, SORCS3, SOST, SOX5, SP1, SP3, SP4, SPATA2, SPATA22, SPATA31H1, SPATS2L, SPECC1L, SPEG, SPINK1, SPINK9, SPMIP5, SPNS3, SPR, SPRED2, SPRING1, SPTLC1, SRFBP1, SRP9, SSH1, SSTR1, SSU72L6, STAC, STAMBPL1, STARD3NL, STARD7, STK35, STN1, STON1, STPG2, STT3B, STUM, STX4, SYNE2, SYNM, SYPL2, SYT10, SYT4, TAB2, TAF5L, TAFA5, TARDBP, TAS1R2, TAS2R1, TBKBP1, TBX18, TBX21, TBX5, TCF15, TCF4, TDRD15, TECTB, TEKT3, TEKT5, TET2, TFAP2D, TFPI, TFR2, TGOLN2, THBS2, THRAP3, TLCD4, TM2D1, TM4SF5, TMC5, TMEM100, TMEM106B, TMEM108, TMEM114, TMEM132C, TMEM14A, TMEM161B, TMEM171, TMEM18, TMEM233, TMEM242, TMEM26, TMEM40, TMEM61, TMEM86B, TMPRSS11E, TNFRSF21, TNFSF10, TNFSF15, TNFSF18, TNIK, TNKS, TNP1, TNRC6A, TNS3, TOMM40, TOMM40L, TP63, TPM1, TRAF3, TRAK1, TRAM1, TRHR, TRIL, TRIM38, TRIM5, TRIM74, TRIM8, TRIML2, TRIP12, TRMT61A, TRPM3, TSC22D2, TSHZ2, TSPAN9, TSPOAP1, TTC29, TTC9, TTLL11, TWIST1, TXK, TXNDC16, TYR, TYW1B, UBASH3B, UBE2I, UBE2J2, UBL3, UBQLN2, UBR4, UBXN1, UBXN2B, UGGT1, UGT2B15, UGT2B28, UGT8, UNC13A, UNC13C, UNC5C, UPF1, UQCRHL, USP1, USP12, USP28, USP3, USP31, USP46, UTP20, VAMP5, VASP, VCL, VEGFA, VPS25, VPS37D, VPS45, WASF3, WBP2, WDR72, WFDC1, WNT11, WNT7A, WNT8B, WT1, XAB2, XIRP1, XKR6, XPO6, XPO7, XXYLT1, YIPF5, YWHAQ, ZAN, ZBTB32, ZBTB40, ZC3H11B, ZC3H11D, ZC3H12D, ZC3H4, ZFAT, ZFC3H1, ZFHX3, ZFP36L1, ZFP36L2, ZFP41, ZFPM1, ZIC4, ZMYM2, ZNF14, ZNF184, ZNF224, ZNF274, ZNF285, ZNF292, ZNF365, ZNF516, ZNF592, ZNF618, ZNF638, ZNF669, ZNF710, ZNF722, ZNF727, ZNF800, ZNF804A, ZNF831
Column: 41586_2024_7993_MOESM3_ESM.xlsx-Stable_26-Unnamed_16

Paper: PMC11464399
